Paper: PMC8497903
Source: Rummagene, which extracts columns of genes from supplementary tables. Genes are given as human symbols even where the study used another organism, and not in the table's order.

Column: Table_2.DOCX-0-Gene
Caption: A total of **2**  Click here for additional data file
Genes (15): BST2, CLDN5, EIF5A, FABP4, FBN1, FTL, LAMA5, PLPP1, PNP, PRDX2, PTPRG, TAGLN2, TAP2, TF, UBE2I

Column: Table_2.DOCX-0-Gene_1
Caption: A total of **2**  Click here for additional data file
Genes (12): ACTA2, ARHGDIB, GLO1, PARK7, PEA15, PPIA, PRDX2, PRDX6, RETREG3, SNCG, SOD1, SORBS1

Column: Table_1.DOCX-0-Gene
Caption: a great variety of proteins are involved in angiogenesis, antioxidation, cell proliferation, and apoptosis (**Supplementary Tables 1**)  Click here for additional data file
Genes (5): LAMA5, PLCD1, S100A6, TGFB1, VEGFA

Column: Table_1.DOCX-0-Gene_1
Caption: a great variety of proteins are involved in angiogenesis, antioxidation, cell proliferation, and apoptosis (**Supplementary Tables 1**)  Click here for additional data file
Genes (11): ADIPOQ, CAT, FGF2, GPX1, HGF, HP, PRDX2, PRDX6, SOD1, SOD2, SOD3
